Source: Rummagene, which extracts columns of genes from supplementary tables. Genes are given as human symbols even where the study used another organism, and not in the table's order.

Genes (145): ATG16L1 VARS1 DCAF5 SMC3 DNM2 ACACA MYOM1 AGL ALDH2 ADSL RB1CC1 MTOR RCN2 YWHAE PARP1 OSBPL8 CSNK1G3 GYS1 PSMC5 XPO1 HADHB TARS1 PLK1 CPT1A MAPK14 GBF1 NAA15 CCT7 NEDD4 CLPTM1L CUL3 SEC61A2 CPVL TECPR1 PSMD2 CLTC GANAB TBK1 PIK3C2A PIK3CG SND1 USP7 FARSB CUL2 SUPT16H GCN1 LGALS7 ANKFY1 SH3GLB1 PRKCI CLN3 BRSK2 EIF3A CAMKK2 ECPAS ETFA MYH2 DCAF1 AGPS WDR12 GNAI2 CAND1 TAOK1 RAB3B STK3 GMPS NUDC NUP155 GOSR1 CCT3 PTPRA KIF5B GLG1 PFAS ATG3 SMC1A PRICKLE2 BECN1 PSMC2 UBA5 PGK1 ATG12 CDC37 DDB1 NEK7 PSMC4 CCT2 VANGL1 ATG13 HIF1A NEK9 GSTO1 STK11 RAB3GAP1 AFG3L2 VPS33A SCFD1 MCM2 CALM1 STRADA PGM1 RBBP7 GNAQ PIK3C3 PIK3R4 DIP2B DOCK1 RAB1A SNAP23 ATG7 NPEPPS COPA NUDCD3 UVRAG LONP1 TRABD POLRMT RAB3GAP2 SEH1L ATG5 PLOD3 NRAS DDX39B HADHA GSPT1 PDPK1 CHEK1 GSK3B ASNS MYH4 GFPT1 ABCD3 RAB15 COX15 TKT FLNA LARS1 CYC1 COPB2 NSF PSMC1 HSP90B1 NANS DDA1 INPP5K
Column: pgen.1005006.s001.xlsx-screened_AIN_orthologs-Gene_Symbol_H_s
Caption: mammalian genes and their D. melanogaster orthologs included in our set is shown in **S1 Table**  List of all amplicons screened in primary cultured muscles. D. melanogaster genes (column A) are matched to their human orthologs (column B). SSMD scores (column C) are listed for each amplicon (column D). The data is organized into two tabs. The first shows all of the screened amplicons that were derived from the human autophagy interaction network [16]. The second tab lists additional genes and amplicons included on the screening plates.(XLSX)  Click here for additional data file

Genes (32): LCOR MLST8 RAB2A SYNJ1 INPP5E PHKB RAB6A NR1H3 UBL3 RALA ELF2 RHOG RAB14 MPI PDE5A ZBTB44 PDE11A SLC25A34 BOK PPP1R16A PGGT1B RABGGTB RPS6KB1 ICMT ZFAND2B GNG7 PTEN MCOLN3 INPP5B CIAO1 RHOA GNG13
Column: pgen.1005006.s001.xlsx-additional_genes_screened-Gene_Symbol_H_s

Paper: PMC4334200
